Paper: PMC5001235
Source: Rummagene, which extracts columns of genes from supplementary tables. Genes are given as human symbols even where the study used another organism, and not in the table's order.

Column: 12864_2016_2902_MOESM1_ESM.docx-0-SMG_in_group_I_patients
Genes (209): KMT2C BRMS1 JAKMIP2 OR2B11 TANGO6 WWC3 ISLR2 SLC25A13 NDUFAF1 PROSER2 IGFL4 FGFBP1 CAMK2D VCL ADGRL4 SPEN STARD13 TAF1L RBM34 THNSL1 AKR1C2 ANKK1 SECTM1 GJA10 CNOT1 PRKD1 ZBTB40 SGK1 DOP1B CSPG4 ZNF626 ZIM2 LCA5L NIF3L1 TBC1D32 MAGEC1 KLRC1 RNF220 RBM12B SLC22A3 SVEP1 ACVR1B ADCK1 DAB1 AFF1 DNAJC6 PLA2G4E PPP6R1 LRRK1 BRWD1 DCC RGS17 NMT2 ANKRD13C ANKRD50 IGSF5 ADGRE2 ABCB11 DCDC1 IL11RA ZBTB33 GNAT2 MGMT GNPTAB ZGLP1 MGAT5B ABCF2 SVIL DNAH9 KIAA1217 TRIM24 ZNF615 ZFP3 NMT1 BAG3 RFXANK APOBEC2 AGBL5 FXR1 DMKN PKD1L2 DSEL PRDM8 DAO WWP2 RGPD3 MYO1G USP21 ZNF831 COL25A1 RGS7 CCR7 SYCP2L DNAJC1 TBKBP1 BMP4 SPMIP9 CCDC57 CD248 MNDA DCHS2 TRPC6 KCNK4 PGBD5 MEIOC TGFBR2 SPATA31F1 CRYGC ZDBF2 RB1 CFAP47 MUC6 MED8 MYH14 CCDC171 PRDM14 FAM53B ATAD5 HERC4 ACTL6B ACAP2 BAZ2A MED27 ZDHHC8 LTBP4 SYNE1 ATP2B2 CFAP126 AASS SLC25A35 ITIH6 RABGEF1 MIB1 RB1CC1 ADCY10 ADAMTSL3 GALNT13 ITIH4 CCDC39 DNAH10 NCCRP1 RTN4IP1 MARK2 EPHA3 ATP1B3 MTFR1L METAP2 RGS4 SRBD1 INHBC PMEL SEC14L5 KANSL1 NRP2 RARRES1 NR1D2 VPS11 NPDC1 UBE3C HOOK2 EML4 OR52M1 CYP2D6 MANEA LRPPRC SAMD3 AGBL1 HEATR3 UBQLN1 DOCK6 ATP10B LRRC41 PRKG2 ANO9 NFAT5 REG1B DNAH7 CYP7B1 BCL9 NPAP1 TP53 RARB SMG8 BCAS1 FAM53C CFAP54 SNRPN ACSF2 MYO10 WDR64 ZNF430 FLG2 TRIM55 OR52H1 SIAH1 UTRN COX10 LYST GOLGA3 GALNT17 FAM117B SETD1B SIN3B CREBZF TRAPPC10 RARG GRIA3 CDKL2 KIAA1755
